Paper: PMC12285007 (part 1 of 2)
Source: Rummagene, which extracts columns of genes from supplementary tables. Genes are given as human symbols even where the study used another organism, and not in the table's order.

Column: 10020_2025_1323_MOESM2_ESM.xlsx-Table_S5-Supplementary_Table_S5_Differential_expressed_genes_DEGs_from_the_PRAT_comparisons_with_RSAT_and_OAT
Genes (984): TMEM18, IGSF21, SEPTIN9, HMGN3, MRPS18B, TNFAIP2, UCHL1, NECAB3, NIP7, EIF3K, CALB2, MACC1, IDH1, FAXDC2, FAM162A, FOXRED1, PLEK, RAB7B, ATP5MC2, NDN, SPTA1, HCST, LST1, PI3, TNFRSF9, SLC27A2, CYP2S1, NEK6, PALLD, DMRT3, EVA1C, FPR1, KCNK3, EFR3B, APOL2, SLAMF1, SELL, LIPG, ZNF334, EMP3, CDKN2B, DECR1, LILRA6, IL1R2, OPLAH, COX7B, HPCAL1, PPP1R15A, MAGI2, SPSB1, ATP5F1B, ARHGDIB, USP12, TP53RK, FAHD2A, ATP5MG, STXBP2, PLD1, NDUFB9, GCDH, H3-3B, ICAM5, WTAP, HRH1, UQCRC1, CDS1, PHACTR1, SLC22A3, ITGAX, TRIM45, CRYAB, UBTD2, PANX1, GPM6B, RORB, CCDC7, TIMP1, ABI2, APOBEC3A, RXRG, DYSF, FSTL3, ZBP1, LUZP1, KCNQ3, FCGR3B, PFN1, CRTAM, TUBA1A, OLFM1, GPT2, TMEM120B, TRPT1, ADH1B, CPN2, A4GALT, TMEM140, PRKCB, PKIA, SERPINA1, SBNO2, CXCL3, FHOD3, PRPF40B, AOC3, CIMAP1D, DDR2, FOLH1, BIRC3, ETV6, PHB2, DRAM2, CRISPLD2, CRY1, TREM2, MTHFD2, RMDN1, TMEM218, LYZ, ESYT1, FOXD1, NCF2, SLC15A3, RGS2, ERBB4, TET1, ATP5PF, DNAJA1, RASSF6, HINT2, S100A8, TFPI2, LSS, MCCC1, S100A10, AQP9, SLC11A1, FBXO40, GSTZ1, TIMP2, KLHDC9, CD74, TMEM139, BEST1, HCAR1, GPD1L, TYROBP, VDAC2, SLC25A37, SEMA4A, KIAA0930, SUCLG2, CXCL2, TREM1, MMP25, WNT2, MTURN, ECI1, ICAM3, PRDX6, DAAM2, IER3, SORT1, EFHD2, GRHPR, NDUFS7, COTL1, THBD, NFATC1, N4BP3, ECH1, PRKAR2B, WBP2NL, C3AR1, PLEKHA6, SLC38A2, CTSS, PXMP2, GATAD2A, GFAP, C1orf216, CRLS1, NDUFS4, NIN, ATP2B1, GLIPR2, ACTR3, PEG3, KCNJ15, MBOAT7, ICAM1, CYP11A1, BDKRB2, PHLDA1, CD52, SFRP4, RNASE6, LCP1, PHOSPHO1, IL18, EIF5, BPHL, SLC25A1, CXCL16, SLC35F2, ADAM8, ATP5F1A, HDDC3, PIK3CD, CABLES1, RIGI, TGFB3, PIK3AP1, CCND1, SFRP1, MFHAS1, LRRFIP1, CA12, PCCA, GCH1, OGA, CDCP1, BIN2, C14orf39, SLC7A10, CCDC71L, ZNF267, ECHDC3, IL1B, GSTM4, ID2, COXFA4, TAGLN2, ITPRIPL2, UPP1, SIPA1L2, KPNA2, ACOT13, COL12A1, SAMM50, GABPB2, SH2D7, CYTH4, GDF5, NDUFA5, HLA-A, SGK2, DDTL, PANX2, IDH3G, CHODL, LY86, MCTP2, FYB1, KATNAL2, HOXC8, ASPG, IL2RG, POLR3GL, BASP1, EBF2, TINCR, EYA4, ACSS3, NFKB1, TTC38, BNIP3, RNF175, PMPCB, JAML, ADGRE5, STK17A, KRT5, CXCR4, ARHGAP9, SECTM1, APOM, VSIG10, ISG20, NUDT6, FCGR1A, CTH, CADM3, TNFAIP3, MRPS33, COL9A2, SLC25A6, LDOC1, CLEC12A, PMM1, CYRIB, MGAM, FGR, COX6C, SH2B2, PDLIM4, RHOB, CCL2, CST7, HSD17B10, COX5B, SDHD, HPCA, SOWAHC, DPYSL3, ACACB, SLC27A6, EMC3, VAV1, GNB4, TRIM47, DTX3L, POPDC3, PNRC2, DNAH9, RASGRP4, EMB, NRGN, ALDH5A1, WIPF1, PHLDA2, ENDOG, SLA, MAPK10, MSX1, DTX4, C6, PDHA1, MAOA, FAM78B, IFI27L1, IFI16, COX7C, SLC30A1, TGM1, TCEA3, URAD, HADH, TMEM120A, ARHGDIG, RARB, CGREF1, SLC25A18, BCAR1, ACAT1, MTFR1L, NDUFA12, CLEC4D, GASK1B, ZNF670, CYP3A5, CLEC2B, SIGLEC7, F5, CD274, PROK2, LYN, PLEKHO1, MRPL35, GLT1D1, PPP1R3B, DNAJC19, CMIP, BATF, PHGDH, ABHD1, HTRA1, CPS1, LILRA2, BCKDHB, BDH1, CFP, NT5DC2, TRAP1, UQCRFS1, LMNB2, PYGM, MAP3K8, LILRB4, POLDIP2, TNFRSF11A, CMTM4, CSAD, TGFB1, DNTTIP2, CFAP68, CCL20, ACAA1, TAP1, EPHB2, MLIP, CHDH, GPR180, PITX2, ABCG8, SH3BP2, CCDC80, LYPLAL1, PC, ARRDC4, ZCWPW1, RALB, CENPI, ADTRP, TBATA, ADGRE2, SIRPA, CTSG, UGDH, MOV10L1, HIGD1B, HDDC2, AQP7B, QARS1, ACTG1, APOB, ANG, SAMD4A, FAM89A, MARCHF1, ANKRA2, GNAL, INAFM2, LIPE, MAP4K4, SLC25A23, LEPR, PLAUR, ACADS, MRPL30, NXPH4, SLC20A1, DAPK2, CCL22, HLA-DRA, DLD, FAM240C, ATP5F1C, FABP5, LILRB3, DAB2, NDUFS5, EIF4EBP1, SIGLEC9, TPGS2, HMGA1, AOAH, NDUFS3, IL1RN, UQCRB, BSG, ARPC5, MZT2A, MAFK, IGSF6, P4HA1, ETFDH, CHI3L1, LIF, EIF4B, STN1, SACK1G, PTGS2, YDJC, PAIP2B, ACAA2, MAP2K3, OSCAR, ALOX5AP, PPARGC1A, NDUFA8, SLC16A3, VIPR2, GTF3C3, CXCL14, PACSIN1, CHMP4B, DRAM1, PFN2, PRPH, CLDN9, ECHDC2, SAMSN1, CMTM2, NFATC2, DPEP2, CD300LB, SPATA24, RBM47, OXA1L, GPAT3, RUBCNL, FCHO1, AGBL4, MFGE8, FAP, SSTR2, ZNFX1, COL8A1, KCNIP2, TBC1D20, TMEM164, HSD17B8, RFX2, CS, CXXC5, EREG, NABP1, EZR, TENM3, CXCR1, LAMA1, CCR1, ACADVL, BMPER, GLYCTK, ITGB2, TMEM143, OSM, KRT8, UCP2, PCK1, SDHA, RPP25, BCL7A, NNMT, AKAP1, C3, NDUFB5, PPP2R5A, SCRN2, SERPINB6, CD44, CYSLTR2, FCN1, C5orf15, S100A4, RASSF5, TM4SF1, SPHK1, FBXO2, RGS16, SYCP1, PCSK6, HDGF, TXNRD1, EIF4EBP2, PAPSS2, CDO1, MNT, KRT16, SHF, TUBA1C, CASP4, C17orf113, MB21D2, ANKRD24, RRAD, RAB11FIP4, LY6K, TUBA1B, ISYNA1, KDM6B, SH3KBP1, DET1, KYNU, MRPL58, AIFM1, TMEM54, ATPAF1, NPW, SULF2, FABP4, S100A16, MXRA5, CLYBL, KGD4, PEX19, FCGR3A, DUSP5, ATP5PB, PHYH, COX7A2, GBP5, RAB37, B4GALT5, CILP, FKBP11, CD300LF, HCK, PDE1A, ALDH1L1, HECTD3, RNF32, HLA-C, CFHR1, LMAN2L, PDE3B, ARRB2, CIB2, UCP1, RHOJ, PLEKHA4, ETV7, IL6, ITLN1, SLC2A5, LVRN, ASAH1, CCR7, PPP1R16A, MCUB, SLCO1C1, ACSF2, SLFN11, SYNJ2, NFKBIA, CIDEA, RGS4, SLC25A33, GDE1, TMEM132C, LGALS12, STK10, IRF1, FBP2, FBXW7, COQ5, CPT2, LPL, COL27A1, DCXR, TTYH1, CLCF1, COX5A, RPS6KA1, BCL2A1, BLM, HAGH, CARD16, MMUT, FCGR2A, SCEL, DIAPH1, SUCLG1, AMN, FAHD2B, IL1R1, OGDHL, TRIM25, ARL4D, MAPK13, RERGL, ZNF541, SELPLG, NDUFA1, COX6A1, FBXL7, GNLY, C5AR1, EHHADH, MRGPRF, VDR, KCNN4, CDC50B, HSPB8, CLEC7A, PITPNB, SIX1, RNF24, LY96, APMAP, CDK16, SLC2A4, SNX20, CORO1A, CKMT1B, RASSF3, SERPINB8, UBP1, ADRB1, TP53BP2, ATP1A2, PDP2, COX4I1, CXCL8, SH3BGRL3, MEDAG, LY9, REL, RARA, EPB41L4B, BEGAIN, GBP1, ARG2, XPO6, NUP50, SELENBP1, CRLF2, BICDL1, EHD1, RNF157, FXYD1, PDE3A, PCK2, HADHA, PLA1A, LETMD1, LAPTM5, UAP1, RRBP1, PDGFA, PPP4R1, HIGD2A, DAB2IP, CDR2, KLF15, CNKSR2, ODC1, IRF4, NIPSNAP2, HDC, ALOX5, MLXIP, NFU1, DDO, CD300E, NDUFS2, SMOC1, FPR3, DLEC1, PPL, LMX1A, RAB27A, KBTBD8, EBP, SMAP2, PRNP, NIPSNAP3B, SCUBE2, ADAMTS4, YWHAB, PADI2, PDK2, FAM13A, FOXP2, SIRT3, LRPPRC, HMOX1, OBSL1, YWHAH, TTC36, TDRD3, OTUD4, ALPK3, KHDC1, HHIP, ACO2, SLC25A3, EHD4, FBXO27, SRGN, SPI1, SLC36A4, HOXA11, CKMT2, CHSY1, PHYHIP, PTEN, ITGAM, CES2, S100A9, PLAU, LEF1, OGDH, CDC42EP3, SPP1, SLC7A5, DBI, SYCE1, ADHFE1, UBASH3B, BCL3, GOT1, UQCRC2, SESN3, TXN, NDUFB4, NDUFB8, FH, HAX1, CHAC1, PPP1R18, DDX39A, NDUFS1, CYC1, LSP1, IER5, FMNL1, CD37, NWD2, FXYD5, APOBR, CLIC1, NDRG2, UQCRH, S100A12, RILPL2, MGST3, CYB561, CXCL1, GZMB, ETFA, PON3, CSF2RA, HLA-DMA, PCCB, TPM3, NFKB2, CDKN2C, ANKRD53, PTPRJ, CDC42EP1, HSDL2, MNDA, GOLM1, TOR4A, SEPHS2, MOCS1, MYO1F, PDHB, LMO3, ABL2, DMAC1, FGL2, MMP9, CREB5, FILIP1, MDH2, PLP2, AADAC, LIMK2, AQP7, CYP1A2, TMEM14C, PLIN5, PMP22, FGFBP2, MACROD1, LBP, CNTFR, HHIPL2, TLE2, RGS6, ACSM5, KIAA0040, ABHD5, RAC2, MRPS18A, SLC25A42, CD300A, RPAIN, SDS, ANXA5, KRT79, TIGD3, ALDH6A1, ZYX, PITPNC1, GPRC5A, ABLIM1, HNMT, PPP1R1B, AVPI1, NUDT8, CSF1, LRRC59, PDIA2, RGS3, HADHB, CKMT1A, CPA1, PLIN3, L2HGDH, CAMSAP2, CD9, LRRC2, FCGR2B, KRT18, DHRS3, MKX, TGFA, DOK3, OTULIN, TRIM55, ABCC3, PKIG, ELOVL4, MGAT2, MXD1, CISD1, PANK1, CLDN1, PLCD4, TYMP, ACOT11, SNCG, ATRAID, DUSP4, CP, BDKRB1, MME, RAMP2, MROH7, MTARC2, PDK4, PHKA2, SGK1, RNFT2, FADS1, SEC14L2, DENND4A, USP2, MYEOV, RNF145, PPP1R1A, ALDH1A2, CD68, DKK1, TMED8, ACOT2, AGFG1, CD300C, PCSK2, LRRC4C, NRCAM, RGS11, HMGCL, NTSR2, SIGLEC10, CD55, DIXDC1, CASP1, AGT, LRP8, RIPK2, COX8A, GPSM3, ATP5PD, POLN, MFSD2A, MAN2A2, MPZL1, RERE, AKR1B15, CEBPD, IDH3B, HAND2, RELB, IL21R, ADSS1, PTPRT, TM7SF2, COQ8A, MSC, LMNB1, PHOSPHO2, PEBP4, PALS1, HACL2, PFKP, LDHD, ZDHHC19, SFXN4, NUAK2, MAPK4, MRPL16, MRPS9, NFKBIE, PPFIBP1, UBE2Q2, GPNMB, MISP, NDUFA6

Column: 10020_2025_1323_MOESM2_ESM.xlsx-Table_S5-Unnamed_1
Genes (981): TIMP1, EBF2, BCKDHB, DMRT3, SIGLEC7, GNB4, GOLM1, NIPSNAP3B, IDH3B, PRPF40B, CDK16, NDUFS1, RASSF6, PHLDA2, MACC1, IL21R, KCNQ3, ASAH1, MEDAG, CCR7, COQ8A, PLCD4, LRPPRC, CS, TPGS2, CSF1, EZR, ITGAM, CLEC4D, RUBCNL, RIPK2, ALDH1L1, ZBP1, NDRG2, AOC3, CRTAM, ALDH6A1, HSDL2, PPP1R3B, PC, STK17A, COL9A2, COX5B, NUAK2, ADHFE1, DYSF, CALB2, NXPH4, ADTRP, CEBPD, GSTZ1, CD300E, SYNJ2, LYN, RFX2, PANK1, EYA4, UAP1, ZNF334, MRPS18A, PANX1, CGREF1, THBD, POLDIP2, PMPCB, MRPS33, EMP3, COX7A2, HDC, CDO1, HADHB, COL8A1, MKX, CILP, ARRDC4, OPLAH, FAP, ARL4D, CKMT1B, SYCE1, EIF4B, CD68, PFKP, MGAT2, CIMAP1D, CYP2S1, ZYX, KRT5, ZNF670, FCGR2B, ICAM5, CD74, ATP2B1, FXYD5, NDUFS2, MFGE8, SEMA4A, SLC25A6, PALLD, CD300A, CD55, SH3KBP1, KCNK3, CHSY1, NUDT8, LCP1, FOXD1, PTGS2, APOBEC3A, KDM6B, CAMSAP2, MYEOV, C5AR1, NFATC2, PKIG, HOXA11, UBE2Q2, TRIM25, FILIP1, PLEKHA6, ABHD5, RGS2, HDDC3, GNLY, ACADVL, C3AR1, ANG, TMEM120A, BATF, CTSS, TENM3, COQ5, H3-3B, LY6K, SESN3, LRP8, CXCL8, CD52, SUCLG2, TNFRSF11A, CXCL16, RGS4, LSP1, HIGD1B, PCSK2, TIMP2, UCP2, TBATA, OXA1L, SIGLEC10, ACSS3, GRHPR, MAN2A2, TET1, CENPI, CKMT1A, PTPRT, PPARGC1A, YWHAB, SEPHS2, TFPI2, MCUB, HMOX1, SLC7A10, CXCL14, RHOJ, CCL2, MRPL58, PLAUR, HADH, AIFM1, CLDN9, EMB, CDKN2C, CLYBL, TNFAIP2, NABP1, OGA, PCSK6, HCAR1, ARPC5, TYMP, TINCR, MPZL1, GPM6B, RERE, FCGR2A, NNMT, PHACTR1, BSG, PITPNB, FBXW7, ADH1B, RGS6, DRAM2, ID2, BIRC3, DUSP4, IL1R2, SMAP2, EFHD2, A4GALT, EHD4, MMUT, LMX1A, DDTL, L2HGDH, RELB, SPI1, HLA-C, MAP3K8, SCRN2, TNFRSF9, SLC11A1, MMP25, ETV6, KIAA0930, NDUFB8, NDUFS3, ATP5MC2, RIGI, ATP5PF, NPW, MBOAT7, FOLH1, ECI1, MAOA, FSTL3, ATRAID, GBP5, SLC16A3, TBC1D20, PDE3A, NDUFA5, CNTFR, TYROBP, YDJC, CYRIB, CYSLTR2, HMGN3, GLIPR2, PEBP4, SPTA1, PPP1R15A, PDHB, SFRP1, ACSM5, LIPE, PEG3, GCDH, BCL7A, SELPLG, FPR1, FBXO27, RMDN1, ACOT13, STXBP2, FCN1, TMEM120B, SIPA1L2, CD300LB, SHF, MXD1, KPNA2, PI3, KATNAL2, DECR1, AVPI1, ISYNA1, PDIA2, C1orf216, SNCG, RRAD, GASK1B, BPHL, CORO1A, CCR1, CCL22, YWHAH, TMEM143, CLDN1, MLIP, CRY1, RARB, DOK3, NDUFS4, FGFBP2, PIK3CD, NDUFB4, SERPINB6, ICAM1, LILRB4, XPO6, ABHD1, SAMD4A, IL18, RAB37, EBP, NFKB2, DMAC1, HHIPL2, CDS1, TNFAIP3, CDC50B, CRYAB, LDHD, MME, PPP1R16A, SIGLEC9, PRNP, PHYH, DLEC1, ATP5MG, HADHA, AKAP1, ZNF541, AGT, ALDH1A2, PPP2R5A, CD300LF, KRT16, MDH2, LPL, SIX1, BASP1, PLEKHA4, DIXDC1, CISD1, SECTM1, PCK2, IDH1, BDH1, PKIA, SLC25A37, ESYT1, LAPTM5, MB21D2, SRGN, EHHADH, ACADS, PEX19, DIAPH1, CD44, DDR2, LVRN, CXCL2, MRPS18B, PHLDA1, PITPNC1, ACOT11, LILRA6, S100A12, CDC42EP3, FBP2, MTFR1L, MOV10L1, FCGR3B, COX6A1, TREM1, FABP4, TMED8, RNF175, MCTP2, NDUFB5, JAML, EHD1, SH3BGRL3, ARHGDIB, BICDL1, DKK1, UCP1, MFSD2A, ERBB4, B4GALT5, PHOSPHO2, RPAIN, UGDH, USP2, ANXA5, BNIP3, RNFT2, SULF2, CD300C, IRF4, TREM2, S100A16, S100A4, COX4I1, CLIC1, ATP5F1C, CFAP68, LDOC1, TRIM47, LY9, HRH1, MRPL16, CHDH, MRPS9, CCDC7, MRPL30, VAV1, CD274, EIF4EBP1, COXFA4, TAGLN2, RPP25, FXYD1, CFHR1, DCXR, GPRC5A, SLC25A18, KLF15, OSCAR, ALOX5, OSM, ADSS1, CLEC2B, UBASH3B, HSPB8, IL1B, VIPR2, S100A10, LIPG, NIPSNAP2, PHKA2, CHI3L1, TUBA1B, PLIN3, ACACB, TMEM14C, APOBR, PDE3B, GDF5, TDRD3, TGFB1, RGS11, LRRFIP1, CLCF1, CSF2RA, HACL2, HLA-DRA, OBSL1, ABI2, CDC42EP1, APOL2, FAHD2A, CTSG, RNF24, NIN, LY86, NEK6, AMN, CPT2, HPCA, PCCA, ODC1, GATAD2A, AQP9, PROK2, PDP2, ANKRD24, GPT2, RBM47, NFKBIA, CD9, IL1R1, DTX4, UQCRH, TGM1, RAMP2, NDUFA12, ASPG, AQP7, FBXO2, BCL2A1, VDAC2, MCCC1, TMEM18, C14orf39, TMEM140, TP53RK, MROH7, KLHDC9, MGST3, HAX1, APMAP, COX5A, COX8A, HNMT, DAB2, BDKRB2, BEGAIN, OLFM1, SNX20, RORB, MACROD1, OGDH, CXCL3, EIF3K, SACK1G, POLR3GL, ALOX5AP, HINT2, RERGL, EPHB2, FBXO40, CIDEA, CYB561, SLC7A5, LRRC4C, ADRB1, LILRA2, MGAM, HHIP, CYP3A5, GABPB2, HDGF, LRRC2, POPDC3, IFI27L1, CHMP4B, MRGPRF, EMC3, APOM, WTAP, KRT8, EREG, PAPSS2, WIPF1, NDUFS7, VDR, GZMB, ALPK3, SLC36A4, ENDOG, EIF5, SCUBE2, UCHL1, TP53BP2, GLYCTK, PLP2, ECHDC2, ZNF267, DRAM1, LEF1, GTF3C3, HIGD2A, AGBL4, CFP, ABLIM1, GDE1, CPA1, RALB, FOXRED1, FCGR3A, ACOT2, FAHD2B, ITPRIPL2, TTC36, ACAA1, ACAA2, CSAD, CLEC12A, AKR1B15, NDUFB9, CA12, CYP11A1, DDX39A, ICAM3, NUP50, PCK1, NDN, GNAL, NDUFS5, NCF2, SPHK1, DNAH9, CTH, KCNN4, FGR, DPYSL3, OTULIN, TMEM54, INAFM2, ETFDH, CXCR1, SERPINB8, CDKN2B, FAM13A, REL, C5orf15, TRPT1, C6, MAGI2, NFKB1, RGS3, GPSM3, SLC2A5, IL1RN, EPB41L4B, ETV7, FADS1, NRCAM, UQCRB, MAPK10, ATP1A2, DNAJA1, HTRA1, CCND1, SAMM50, PFN2, HAND2, PDE1A, KYNU, COTL1, KGD4, SFXN4, HMGCL, DUSP5, ITGB2, PXMP2, SELL, SORT1, F5, NFU1, IGSF21, PLIN5, P4HA1, RNASE6, NTSR2, COX7C, OGDHL, PMM1, SOWAHC, LMNB2, SLC27A2, LRRC59, COX7B, ARG2, SERPINA1, DTX3L, SH2B2, SLC25A33, GPD1L, MTARC2, RNF145, ACAT1, FHOD3, LMO3, EIF4EBP2, LETMD1, TGFA, RNF157, SDS, KBTBD8, ADAMTS4, MISP, SLC15A3, TMEM218, CNKSR2, FAXDC2, ACO2, ABCG8, CHAC1, UBP1, RNF32, ISG20, CXXC5, ADGRE5, FOXP2, OTUD4, HCK, ATP5PD, SIRPA, HMGA1, SPP1, HOXC8, CCDC80, TMEM132C, PHYHIP, DHRS3, LYZ, SLC2A4, ARRB2, SGK2, PACSIN1, ZDHHC19, IL6, LAMA1, CYTH4, UPP1, N4BP3, PTPRJ, PRKCB, CIB2, PMP22, TAP1, ATP5F1A, COL27A1, PAIP2B, SH2D7, GFAP, PCCB, CRLF2, SLA, SYCP1, UBTD2, PPP1R1A, S100A9, WNT2, FGL2, DNTTIP2, SLC22A3, HPCAL1, LYPLAL1, HDDC2, SUCLG1, RGS16, PDK2, FKBP11, TXN, GPNMB, PLD1, ECH1, RXRG, PITX2, APOB, URAD, SLAMF1, LMNB1, KIAA0040, BIN2, NRGN, PLA1A, SPSB1, CPS1, ANKRD53, MARCHF1, IFI16, TM4SF1, DET1, FAM89A, PHOSPHO1, UQCRFS1, RASSF3, SMOC1, DAB2IP, SLC25A23, CREB5, MAFK, ALDH5A1, NECAB3, AGFG1, PLEKHO1, ATP5F1B, RILPL2, DENND4A, MYO1F, ADGRE2, TIGD3, DAPK2, SLC38A2, PLAU, SELENBP1, MTHFD2, PRPH, SEC14L2, AOAH, SLCO1C1, HLA-A, MZT2A, CADM3, TUBA1A, CASP1, TRAP1, SFRP4, DLD, SSTR2, NUDT6, ACSF2, CYP1A2, BCAR1, RAB11FIP4, CP, LMAN2L, CASP4, SDHA, SLC30A1, SAMSN1, GSTM4, FH, MFHAS1, LUZP1, ADAM8, PIK3AP1, MTURN, TTYH1, DNAJC19, CYC1, MXRA5, IER5, PANX2, PRKAR2B, RAB7B, LY96, NFKBIE, LSS, COL12A1, DDO, LILRB3, SPATA24, ELOVL4, PADI2, MOCS1, SLC25A42, PRDX6, CDR2, CD37, FCGR1A, SLC20A1, PHGDH, ACTR3, PPP1R18, KCNIP2, FAM162A, CPN2, RAC2, CABLES1, TTC38, CHODL, PPL, GPR180, DBI, GOT1, ZCWPW1, ARHGDIG, PYGM, FYB1, PNRC2, IL2RG, TM7SF2, MAPK4, C3, MAPK13, NDUFA1, STN1, NWD2, PDLIM4, ABL2, BMPER, FCHO1, KHDC1, RHOB, ATPAF1, MSC, CDCP1, HECTD3, FMNL1, CCDC71L, TCEA3, UQCRC1, BCL3, CLEC7A, BDKRB1, NDUFA8, CST7, ABCC3, ITGAX, CRLS1, PDGFA, CCL20, TOR4A, RASGRP4, CARD16, NDUFA6, GCH1, ECHDC3, IRF1, CMIP, NT5DC2, HCST, MMP9, SGK1, ACTG1, GBP1, TUBA1C, PFN1, HSD17B8, PON3, TGFB3, CMTM4, VSIG10, PHB2, EFR3B, MNT, BLM, CKMT2, ATP5PB, USP12, IGSF6, DAAM2, TMEM139, TRIM55, CXCR4, C17orf113, RRBP1, TXNRD1, RPS6KA1, ANKRA2, MAP2K3, TLE2, PDHA1, PALS1, UQCRC2, POLN, CES2, LST1, IDH3G, HSD17B10, RAB27A, SLC35F2, MNDA, MSX1, S100A8, ETFA, KCNJ15, TRIM45, ZNFX1, LIMK2, KRT79, PPFIBP1, SIRT3, CXCL1, ARHGAP9, AADAC, HAGH, GLT1D1, COX6C, MRPL35, FBXL7, SBNO2, LIF, RARA, LGALS12, PTEN, LEPR, TMEM164, HLA-DMA, SLC25A1, SLFN11, SCEL, MLXIP, RASSF5, MAP4K4, SDHD, ITLN1, SH3BP2, FAM78B, FABP5, CMTM2, EVA1C, IER3, CRISPLD2, PLEK, SLC25A3, DPEP2, WBP2NL, KRT18, NIP7, FPR3, PPP4R1, PPP1R1B, SLC27A6, NFATC1, LBP, SOD2, TPM3, STK10, BEST1, PDK4, GPAT3

Column: 10020_2025_1323_MOESM2_ESM.xlsx-Table_S7-Supplementary_Table_S7_Top_DEGs_correlation_analysis_with_clinical_parameters; 10020_2025_1323_MOESM2_ESM.xlsx-Table_S7-Unnamed_6
Genes (18): BCL2A1, ZDHHC19, RXRG, BPHL, CYP1A2, MCTP2, IRF1, MAPK10, CKMT1B, NFKBIA, SMOC1, BIRC3, HAND2, COTL1, NTSR2, LSP1, MARCHF1, CKMT1A

Column: 10020_2025_1323_MOESM2_ESM.xlsx-Table_S7-Unnamed_9; 10020_2025_1323_MOESM2_ESM.xlsx-Table_S7-Unnamed_15
Genes (18): HAND2, CKMT1B, COL12A1, POPDC3, IRF1, AADAC, CD44, ZDHHC19, DPYSL3, MSX1, NFATC2, PPL, LMO3, HHIPL2, FNDC1, CYP1A2, CKMT1A, FOXD1

Column: 10020_2025_1323_MOESM2_ESM.xlsx-Table_S8-Supplementary_Table_S8_Differentially_expressed_genes_DEGs_in_perirenal_adipose_tissue_PRAT_from_overweight_vs_normal-weight_subjects
Genes (541): ATP23, DTD2, MIMS1, BBS5, LARS2, ACADM, NANOS1, SDHAF3, UQCC1, DTWD2, DAP3, DCAF4, GK, PAIP2, GOLGA7, BBS2, CHCHD3, SHTN1, MTFR1, PGM1, PRKDC, UCP1, COQ9, VDAC1, RMDN1, NARS1, CISD1, CHMP3, SDAD1, CRYL1, TRMT9B, FNTB, SLC30A4, AP5M1, KLHL33, SCO1, RNFT2, TATDN1, TNF, PLAAT1, ZCRB1, ZYG11B, AP3M1, RBBP9, GSDME, ATG3, AUH, MIPEP, SLC25A12, IFT70B, MRPL58, DPP8, DIPK1A, OCIAD1, PGGT1B, BRI3BP, KLF3, SLC25A34, CKMT1A, CENPP, CFL2, POLR3K, DESI1, C5orf24, REPIN1, DLAT, ZNF596, MRS2, SLC25A33, KLK8, FAM162A, GLRX5, PDHB, APIP, NDUFA5, ATP5F1A, FAM216A, GNPDA2, SEPTIN2, ACOT1, NR1D2, RASSF8, SRP9, THBS4, MAT2B, CHURC1, MRPL3, PRKACB, PPIL3, ASAH1, CKMT2, FAIM, XPOT, RNF175, IGSF1, RNF5, GRK4, SMPDL3A, COG6, CMYA5, LRRC58, MRPS22, HSPA2, SLC25A42, KYAT3, UBXN2A, SLC25A4, MOCS2, HSPA9, ING2, CFAP300, TPM1, BTBD1, EXD2, GSTK1, GOT1, TRNT1, CDC6, TRMT61B, HLF, ELAC2, ANKRD12, PGAM1, NNT, CYCS, NDUFAF4, ARL1, MRPS14, ACOT13, APOO, OSBPL1A, SIKE1, SPRYD7, THAP12, BCHE, EXOC1L, PEX3, MRPL19, PCSK2, PER3, TKTL1, ZNF71, PCMTD1, PRKACA, PRELID3B, ASPN, REST, VDAC3, NDUFAF1, STAMBP, FBP2, MRPL39, FUNDC1, C1orf74, OGDHL, UNG, UQCRC2, RAB9A, TENT2, EFNA5, AIFM1, DIO2, MRPL22, SMYD2, PEPD, TARBP1, COPS7A, ALAS1, SYNJ2BP, ATE1, NUS1, CETN3, SLC25A20, HADHB, C3orf18, TIMMDC1, NT5DC1, GRIN2C, TSG101, BMPR1A, MCM4, MRPL13, ISCA1, APPBP2, MRPL18, TMEM68, ATP5F1C, DPP10, PDHA1, TMEM50A, BMP3, NDUFS1, ACAA2, C1QBP, MTCH2, GLOD4, THAP6, ATP5F1B, NTRK2, NLN, SLC35B1, FH, DECR1, MTIF2, CHPT1, MARS2, PPIP5K1, QKI, KLHDC2, SLC71A2, JRKL, TEX2, GUCY1B1, ABCD2, SLC4A4, PPM1B, SENP8, PI4K2B, POLR2B, SDHB, MRPL16, MAPK9, SNAPIN, GALC, HLTF, TCTN1, SOX6, MIA3, FABP3, ZMPSTE24, ANO5, CYP1A2, SLMAP, ACADL, GPS2, PKMYT1, RELL2, MRPL34, RNPEP, NDUFS2, UBLCP1, DHFR2, GHITM, SLC16A7, RO60, THAP2, TMEM230, SELENOT, ALDH5A1, SRSF9, SNRNP27, ACR, ABITRAM, AP3S1, SLFN12, ALAD, YBX1, VTA1, MLYCD, NIPSNAP3A, BAG2, ACADSB, ATMIN, CFTR, FASTKD1, HACD3, COX18, ACO2, PDCD6, MED4, TDRD7, ETFDH, CA12, CYP4Z1, GDF9, PITX1, LEPROTL1, CAPZA2, MAD2L1, CDC123, NCOA4, SPCS1, EXOC2, PNMA1, EXTL2, RHOQ, STX7, TMC5, NCAPG, TBL1Y, RAP1GDS1, MRPL44, FAHD1, TSFM, ATP6V1H, DCTN6, BOLA3, ARV1, ACAD8, NSL1, SGCG, FECH, MAIP1, MYH2, AKAP19, POLI, RAB12, TRMT10A, NLGN4Y, AK3, SLC25A19, CLYBL, HS2ST1, ME3, CRYZ, RWDD4, GOLGA5, ZEB1, ETFRF1, CDCA7L, SCRN3, COQ2, UQCRFS1, WASHC5, NMI, GFM2, CEP44, MMAA, SDHC, CANX, TMEM14C, MRPS28, LARP7, TMEM231, SLC46A3, DLD, CLSTN3, FAM151A, VWA8, COQ6, ZNF587B, PPCS, IWS1, HSD17B12, LACTB2, ATP5PF, PPM1A, GPALPP1, EPDR1, PSMB5, NDUFB3, SLC22A3, ISOC1, AURKA, ARMC1, CAMKMT, TMEM169, SMIM30, NRXN1, LRFN5, CSTF3, B3GLCT, UCHL5, ZNF717, PCDH9, TMEM237, KRIT1, SELENOF, MAP6, MATCAP2, MRPL42, MDH2, HIGD1A, NUDT9, ASB8, TMOD1, LSM1, PPP1R3C, PYGM, SDHA, P2RY1, CPN2, ANGPT1, PRDX3, MPPE1, SACM1L, NR6A1, PRRC1, IGIP, DOLPP1, ZNF180, PPID, LYSMD3, KCTD9, ZSCAN20, CIART, DCUN1D1, ERAP1, PGK1, AMACR, AP3M2, BHLHE41, KIF24, MSI2, INTS13, ATPAF1, OGDH, ATL3, LAMTOR3, PSMD6, COL3A1, CDK15, ZKSCAN4, MTX2, PREPL, EARS2, GDE1, AHCYL1, IFT80, ISCU, SNRPF, PGBD5, MRPS35, C5orf15, TSPAN3, HIBCH, TMEM69, SLC25A5, SEC22C, NEMF, MFN2, ATP6V1A, SIAE, PREB, ASPA, POSTN, ALDH1L2, CRBN, EMC7, GNG11, RASSF9, FSAF1, SGTB, PLA2G12A, DNAJC13, VMA21, DENR, EGLN1, ZNF319, NUDT5, THNSL1, GLUD1, IDH3A, USP25, LRRC57, ATP5PB, TRAPPC6B, ERLIN1, PIGF, SLC35A5, SNX7, PPIC, MRPL35, GCSH, RPP38, LOC102724200, FBXO38, SCEL, SPDL1, COX20, PKM, PCCB, FICD, TFCP2, IMMT, GON7, ATG4C, ENOPH1, RSPO3, LRRC8D, THOC7, PTCD3, ARL2BP, CES2, MLIP, BROX, KCNK3, ACTR10, GINS3, IMPA2, HSPA12A, PYGO1, WNT5A, AP4E1, COBL, RABEPK, DDO, GORAB, MPC2, PFKM, PIERCE2, MPC1, LCMT2, ELK3, GFM1, SIRT5, TOGARAM1, BNIP3, ZNF706, SH3BGRL, ZWINT, CAAP1, PRKAR2B, BORA, ACAT1, CKMT1B, SLC25A46, UBA3, SLC35A1, LGI2, DPM1, CABP7, AGBL4, INTS8, MAGEL2, RMDN2, NAP1L3, SFXN1, CIAO2A, SYCP1, CACNA2D1, RAB22A, PSMD10, ACSM3, SDHD, RMDN3, TMEM128, YIPF5, SCOC, TIMM21, CD200R1

Column: 10020_2025_1323_MOESM2_ESM.xlsx-Table_S8-Unnamed_1
Genes (542): SLFN12, LRRC57, PITX1, UBXN2A, RO60, MAD2L1, SLC35B1, TNF, VTA1, GLUD1, LARP7, IMMT, CLYBL, AP3M1, MMAA, COX18, MT-CO3, ATP6V1A, SGCG, POLR3K, ARMC1, GFM2, CABP7, SPCS1, SLC16A7, SOX6, PAIP2, FBXO38, PSMB5, APOO, BAG2, TATDN1, POLR2B, CAPZA2, SLC25A4, B3GLCT, ANKRD12, SDHA, CHCHD3, ANO5, NR1D2, XPOT, KLHDC2, TMEM69, AGBL4, TIMMDC1, TMEM169, MYH2, THAP2, CLSTN3, FAM162A, SIRT5, EPDR1, DNAJC13, SNRNP27, PSMD6, GOLGA7, ATL3, ELAC2, PIGF, ZCRB1, PKM, MLYCD, COQ9, TENT2, RMDN1, ACAA2, ALAD, ETFDH, RAB22A, TOGARAM1, GDF9, CAMKMT, GORAB, HIBCH, ATP5PB, RELL2, MRPL42, CEP44, UCHL5, PPIL3, PGK1, ATG3, SEC22C, MRPL58, MLIP, NCOA4, GON7, OCIAD1, LARS2, UQCRC2, KCTD9, BTBD1, CYP1A2, GSTK1, ZWINT, ZNF71, NDUFS1, DLAT, ZSCAN20, CENPP, PREPL, MTFR1, EXD2, CYCS, COX20, CETN3, RPP38, SLC25A42, CHPT1, FAHD1, CHMP3, EXTL2, MFN2, TRMT10A, TRAPPC6B, MRPS22, AK3, TMEM128, CACNA2D1, MRPL13, BRI3BP, FH, AUH, PRKAR2B, NUDT9, LSM1, CRYZ, EXOC1L, SELENOF, PPIC, PYGM, MPC2, OGDH, ELK3, DHFR2, ETFRF1, LRRC8D, DIO2, NLN, PFKM, SCRN3, NDUFA5, GRK4, PLA2G12A, DTWD2, GLOD4, SDHB, IDH3A, COBL, ENOPH1, IWS1, RNF175, PCMTD1, KLHL33, RMDN3, ATMIN, ASPA, INTS8, PCDH9, INTS13, ZEB1, PRKACB, UNG, AURKA, ARL2BP, DENR, COPS7A, KLF3, GOT1, ACSM3, BCHE, RSPO3, ATG4C, RNPEP, NARS1, ATPAF1, CANX, LRRC58, ACOT13, C5orf15, MATCAP2, AKAP19, GHITM, MRPS35, SELENOT, CRBN, ACADSB, SHTN1, MAIP1, MDH2, RNFT2, SLC71A2, SLC25A19, HSD17B12, SCOC, PKMYT1, SDHD, ASPN, MRPL44, GSDME, KYAT3, MRPL35, GINS3, NDUFAF1, GOLGA5, GALC, MRPL39, GLRX5, ISOC1, COQ6, C1QBP, ACAD8, TMEM237, THOC7, ZNF706, SDHC, ING2, CD200R1, NT5DC1, EMC7, CKMT1A, SMYD2, SLC30A4, CYP4Z1, VMA21, MTIF2, DLD, HLTF, TMEM68, PIERCE2, OSBPL1A, HSPA12A, THBS4, BMP3, PER3, ZNF319, GCSH, SFXN1, BOLA3, AP3M2, ATE1, ZNF717, SLC4A4, GPS2, MOCS2, HS2ST1, ATP6V1H, NDUFB3, TARBP1, DAP3, MIMS1, COG6, FECH, PPIP5K1, FNTB, DCAF4, MRPL22, TIMM21, NTRK2, AHCYL1, CES2, KIF24, PEX3, MAGEL2, JRKL, CIAO2A, IGSF1, HSPA9, SNAPIN, BROX, SNRPF, TBL1Y, SLC25A20, ARV1, PEPD, DIPK1A, MRPS14, VDAC3, TPM1, CISD1, MTX2, PPID, SYCP1, KCNK3, ABITRAM, USP25, FUNDC1, ZNF587B, PLAAT1, DPP10, ISCA1, TRMT9B, DPP8, PRKDC, RHOQ, ACADM, ME3, PPP1R3C, DCTN6, MRPL34, CDC123, AMACR, TFCP2, ANGPT1, YBX1, SCO1, GRIN2C, ATP5F1A, UBLCP1, BBS5, PTCD3, NIPSNAP3A, MAT2B, ATP23, C5orf24, NR6A1, SLC25A5, ERAP1, MRPL3, TMEM14C, ARL1, PDCD6, STAMBP, PGM1, WASHC5, PRELID3B, LCMT2, ZKSCAN4, CDK15, RNF5, APPBP2, ATP5F1B, FABP3, RASSF8, GPALPP1, GK, BHLHE41, HSPA2, PDHA1, ALAS1, CMYA5, APIP, SLC25A12, UBA3, SRP9, RASSF9, AP5M1, COQ2, PRDX3, ACOT1, MCM4, VDAC1, LAMTOR3, FAM216A, SDHAF3, DESI1, NDUFAF4, MAP6, RAP1GDS1, FASTKD1, SRSF9, SLC25A33, MIPEP, ATP5PF, RBBP9, FBP2, ACTR10, SCEL, SLC46A3, MPPE1, BORA, DOLPP1, SDAD1, SPRYD7, BNIP3, MTCH2, SACM1L, TMOD1, PRRC1, ABCD2, TMEM230, IMPA2, DECR1, FICD, DPM1, MT-CO1, NNT, THAP6, CA12, POSTN, HIGD1A, CDC6, IGIP, NCAPG, EARS2, RGS5, ZMPSTE24, PDHB, QKI, PREB, POLI, AP4E1, TRNT1, MIA3, NUDT5, MRPS28, TMC5, GFM1, BMPR1A, MRPL16, ZYG11B, NUS1, MAPK9, SMPDL3A, EGLN1, GDE1, ALDH5A1, PGGT1B, MRPL18, NMI, CAAP1, GNG11, WNT5A, CSTF3, PCSK2, CPN2, P2RY1, CKMT1B, ISCU, ASB8, TDRD7, NAP1L3, ERLIN1, TCTN1, DTD2, REPIN1, LGI2, FAIM, SNX7, KRIT1, SLC35A1, TMEM50A, MT-CO2, NEMF, SYNJ2BP, IFT80, GUCY1B1, HADHB, TKTL1, SGTB, C1orf74, FAM151A, BBS2, DCUN1D1, STX7, LRFN5, ATP5F1C, AP3S1, TSFM, ACADL, CFAP300, MRPL19, PPM1B, PI4K2B, SLC22A3, SLMAP, SLC25A46, TEX2, SMIM30, TMEM231, ACO2, RAB12, PSMD10, RMDN2, PYGO1, SIKE1, ACAT1, SIAE, PGAM1, MT-ND6, TRMT61B, UQCC1, NSL1, AIFM1, TSPAN3, YIPF5, PGBD5, ZNF180, PNMA1, SENP8, PRKACA, SLC25A34, NLGN4Y, MPC1, NDUFS2, EXOC2, NANOS1, CRYL1, FSAF1, CKMT2, TSG101, HLF, CIART, PPM1A, RAB9A, CFTR, SLC35A5, MRS2, RWDD4, REST, UCP1, C3orf18, MED4, SPDL1, SH3BGRL, ASAH1, ALDH1L2, CFL2, OGDHL, KLK8, RABEPK, HACD3, CDCA7L, DDO, MSI2, ACR, ZNF596, THNSL1, PPCS, COL3A1, PCCB, LACTB2, LYSMD3, LEPROTL1, NRXN1, UQCRFS1, VWA8, THAP12, CHURC1, EFNA5, GNPDA2
